Paper: PMC5367466
Source: Rummagene, which extracts columns of genes from supplementary tables. Genes are given as human symbols even where the study used another organism, and not in the table's order.

Column: nihms823204.nxml--Symmetry
Caption: Summary of the experimental results for the designed cyclic homooligomeric proteinsC2C3C4C5C6total
Genes (5): C2 C3 C4A C5 C6
